Paper: PMC10813637
Source: Rummagene, which extracts columns of genes from supplementary tables. Genes are given as human symbols even where the study used another organism, and not in the table's order.

Column: KGMI_A_2297846_SM9029.docx-0-Gene_Symbol
Genes (8): ACSL1 CD86 CD8A FASN GZMB IFNG NOS2 TNF
